Paper: PMC12767449
Source: Rummagene, which extracts columns of genes from supplementary tables. Genes are given as human symbols even where the study used another organism, and not in the table's order.

Column: SCI-2025-3757831.nxml-Table_2-Gene
Genes (24): ISG20, COL21A1, DDIT4L, ATP6V0D2, PLCB4, RCAN2, ARHGAP28, NAP1L3, HELLS, SMIM32, BEX2, C2CD4A, MXRA5, SMOX, GASK1B, PPP1R14C, KCNG1, PITPNC1, SERTAD4, FAM124A, PDE4B, CHST7, ANK3, TMT1A

Column: SCI-2025-3757831.nxml-Table_2-Gene_1
Genes (24): ARHGAP18, FIGN, JARID2, TCEA3, CXCL3, FAM167A, RAB33A, S100A3, SETBP1, GNG2, CTH, TCF19, ST8SIA1, C2CD2, IL18R1, PLCL1, SYTL2, AKR1B10, C17orf58, PDE5A, ITPRIP, DCLK1, RCAN1, VLDLR

Column: SCI-2025-3757831.nxml-Table_2-Gene_2
Genes (21): AGBL5, CCDC89, HCFC1R1, FST, LOC102724560, LRIG3, ST3GAL1, PAQR5, MEST, ACAT2, MEDAG, RAB30, PPM1H, CRISPLD1, SNCAIP, STXBP6, PDGFRL, PRSS23, PHGDH, EFHD1, RASD1

Column: SCI-2025-3757831-s002.xlsx-Table1-Wagner_et_al_2009
Genes (11): DOK5, SLC35E1, MYO1B, PAMR1, USP53, CERS6, ROBO1, EML1, VEPH1, UBE2E2, TREM1

Column: SCI-2025-3757831-s002.xlsx-Table1-Hernandez-_Segura_et_al_2017
Genes (32): ATOSB, PLXNA3, GBE1, MT-CYB, PLK3, DYNLT3, TMEM87B, ACADVL, UFM1, ZBTB7A, SLC16A3, DGKA, GDNF, PDLIM4, SUSD6, CCND1, CHMP5, TOLLIP, DDA1, POFUT2, ADPGK, TAF13, NOL3, P4HA2, ZNHIT1, BCL2L2, TSPAN13, KLC1, RAI14, SCOC, SLC10A3, B4GALT7

Column: SCI-2025-3757831-s002.xlsx-Table1-Unnamed_3
Genes (23): SMO, TRDMT1, ASCC1, CNTLN, PATZ1, ZC3H4, CREBBP, SPIN4, MEIS1, RHNO1, GSTM4, PDS5B, SPATA6, C2CD5, STAG1, ARID2, USP6NL, KCTD3, NFIA, ICE1, EFNB3, ARHGAP35, PCIF1

Column: SCI-2025-3757831-s002.xlsx-Table1-Casella_et_al_2019
Genes (39): TAP1, KIAA1671, DNAI4, FILIP1L, ARRDC4, TMEM59, PAM, SRPX2, PLOD1, PTCHD4, SLC9A7, PDLIM1, NCSTN, LDAF1, SLC16A14, H2AJ, GPR155, JCAD, DIO2, DNAI3, SAMD9L, BLCAP, DHRS7, RND3, SARAF, TNFSF13B, CLDN1, CDC50A, FAM234B, CLSTN2, SMCO3, ELMOD1, POFUT2, LRP10, SLCO2B1, STAT1, TNFRSF10C, CCND3, CHPF2

Column: SCI-2025-3757831-s002.xlsx-Table1-Unnamed_5
Genes (15): CDCA7L, SSRP1, PARP1, H2AC21, NIBAN1, FBL, MCUB, CBS, H1-1, CBX2, LBR, H1-4, ANP32B, PTMA, TMSB15A

Column: SCI-2025-3757831-s002.xlsx-Table1-Hernandez-_Segura_et_al_2018
Genes (8): BCL2, CDKN1A, CDKN2B, GLB1, DPP4, MTOR, CDKN2A, SERPINB2

Column: SCI-2025-3757831-s002.xlsx-Table1-Unnamed_8
Genes (12): PDGFA, CXCL2, CXCL1, MMP1, IL1A, IL6, VEGFA, IL13, IL10, CXCL8, IL1B, CSF2

Column: SCI-2025-3757831-s002.xlsx-Table1-Coppé_et_al_2010
Genes (56): PLAU, AREG, CSF2, TNFRSF1B, ICAM3, SERPINB2, CCL3, MMP1, MMP10, FAS, MMP12, EGF, CXCL2, MMP14, CCL16, IGFBP6, TNFRSF1A, PLAUR, TNFRSF11B, CXCL12, TIMP1, CCL20, CCL13, IL6ST, TNFRSF10C, IGFBP2, ICAM1, IL6, IGFBP7, IL1B, IGFBP3, EREG, NRG1, IL7, CCL8, IL15, FGF7, CTSB, KITLG, CXCL1, FGF2, MMP13, IGFBP4, MIF, PLAT, MMP3, PIGF, CXCL8, HGF, ANG, TIMP2, IL1A, CCL26, VEGFA, EGFR, CXCL3

Column: SCI-2025-3757831-s002.xlsx-Table1-Unnamed_10
Genes (10): IL4, TNFRSF18, PDGFB, CXCL6, CX3CL1, TNFSF14, IL10, IL12A, IL11, IL2

Column: SCI-2025-3757831-s003.xlsx-TaqMan_Gene_Assay_IDs-Gene
Genes (6): PPIA, CDKN2A, CDKN1A, GAPDH, MMP1, SIRT1

Column: SCI-2025-3757831-s003.xlsx-SYBR_Green_Oligonucleotide_Seq-Gene
Genes (18): CCR4, XCR1, CCR9, CCR1, CCR2, CX3CR1, CCR10, CXCR2, CCR3, CCR6, CXCR3, CXCR4, CCR5, CCR7, CXCR6, CCR8, CXCR1, CXCR5

Column: SCI-2025-3757831-s005.docx-1-Unnamed_0
Genes (7): CD34, CD44, CD14, ALCAM, NT5E, PTPRC, THY1

Column: SCI-2025-3757831-s007.xlsx-Tabelle1-Gene_Symbol
Genes (344): SEMA4C, DENND3, ERFE, KLHL29, CEBPA, SNCAIP, NOP16, INHBE, PPP1R14C, SLC25A29, FST, ANKHD1-EIF4EBP3, EIF4EBP1, KLF4, SLC25A33, PACC1, PHLDA1, IRF1, ALG9, ATP6V0D2, ATP2B1, ETV5, NOP2, PTGES, MARS1, ABCG1, KCNK3, SLC35E4, KLF11, PDGFA, TWIST1, IL11, SMOX, BMERB1, LRRFIP1, NAMPT, HBEGF, TOX2, ISG20, NUPR1, PARP12, ITGB3, KCNG1, PYCR2, C17orf58, MKNK2, SLC6A8, ZNF697, LRIG1, FOSL1, PLAUR, UBASH3B, INSR, NR4A3, TMEM158, SLC7A5, UBR4, PDLIM4, PLCB1, MEGF10, LRRC8C, ULK1, SIK3, ICAM1, MGLL, SLC7A8, CHKA, PARVB, ZDHHC14, LMBR1L, GABARAPL1, BEX2, KLHL2, PELI1, IL18R1, AGAP3, GMNN, C2CD4A, AIMP2, INHBA, RORA, RRP12, SMIM32, RUFY2, TRIB3, CSTA, FABP5, TNFRSF1B, ARSG, PAQR5, SNTB1, BCR, UPP1, TMEM268, BRINP1, C2CD2, SHMT2, GART, THRA, CDCP1, PHGDH, NTN1, VPS37B, GTPBP2, VLDLR, RASD1, TSLP, CNIH3, ZBTB21, SLC7A7, MLPH, LRRC8E, IGFBP5, CBLB, BEND7, AKAP12, SLC44A1, HEY1, ITPRIP, CFLAR, PTGS1, PER1, RHOB, BMP6, PROSER2, ARHGEF2, PDLIM5, ERN1, PIM3, ADGRG1, IRAK2, KLHL21, VGLL4, PGM2L1, RRN3, SMURF1, USP36, TGIF1, IER3, CXCL3, TMOD1, FSTL3, UNC5B, SLC19A2, MAFK, BNC1, PPP2R1B, CUL4B, AKNA, CYFIP2, ANGPTL4, AIFM2, FAM167A, SIK2, MEDAG, MTHFD2, MMP14, TIPARP, KLF9, CD55, YRDC, DDIT3, DUSP5, SH2B3, ETS2, MTHFD2L, ODC1, WARS1, STK40, ZCCHC2, SLC22A23, PPP1R15A, FMNL3, ANKH, JARID2, FYRD1, PRMT2IP, AARS1, EGR2, CARS1, RPP25, LOXL3, PSAT1, EXOSC5, GPRC5A, IL4R, ECI1, ATF3, GRB10, STC1, KSR1, ARHGAP6, RGS3, ZSWIM5, FAR2, MAP3K5, ITGA2, MMP1, SLC1A4, CTH, PKD1, NPAS2, SPRY2, PFKP, SLC16A6, KCTD15, TRIM9, RFLNB, RMND5A, GAB2, SIRPA, EREG, RIPOR2, PTPRD, NT5E, TLNRD1, TMEM79, ZXDC, TNFAIP3, ZBTB10, EXOSC6, ADAMTS6, GCH1, IGFBP1, SPATA2L, PDK4, PLXNA4, MAFF, TLE3, NPIPA5, PHC2, PCK2, IRS2, SLC6A15, RAB33A, SGPL1, GYPC, SPHK1, BLTP3A, PLIN2, TBC1D8, ASNS, SINHCAF, WDR74, BID, KLHL26, UTP25, SLC3A2, ITPRIPL2, CABLES1, AREG, SLC38A1, ARRDC2, DEPP1, SERINC5, GDF15, VEGFA, DUSP6, GOT1, BDNF, SGIP1, LHFPL2, CHD7, SESN2, HSPA9, NPIPA1, MXD1, FOXO1, SLC66A1, DDX10, TGFB2, PTGS2, PYGB, CENPV, RCAN1, PTHLH, LONP1, PITPNC1, SLC35G2, OSMR, RELB, DENND1A, NPC1, NKX3-1, AGO2, PRKAG2, DBNDD2, AVPI1, RASSF5, TRMT1, HSPBAP1, PVR, CLCF1, SHISAL1, CHST7, AFDN, DDIT4, CLDN4, LIF, KDM7A, YARS1, RASSF8, STK24, SERPINE1, DHRS13, CXCR4, TNFRSF12A, TOMM34, SLC7A1, JMJD6, FAM124A, OSBPL6, METRNL, NFIL3, ENO2, FGF2, MOCOS, LOC102724560, CPEB4, SARS1, CLMP, FASTKD4, HMGB3, ST3GAL1, ATF5, RAB23, PDE4B, ENTPD6, SMOC1, IFRD1, RNF182, HERC4, GAN, CHAC1, STC2, CEBPG, TUBE1, TWNK, G0S2, SMKR1, CXCL8, EDNRB, EFHD1, BMP2

Column: SCI-2025-3757831-s007.xlsx-Tabelle1-Gene_Symbol_1
Genes (403): CDIN1, SUOX, TMEM119, EEIG2, CNPY4, EGFLAM, ZHX1, PDIA4, OSBPL1A, UTRN, PSMA2, FAM20A, LRRC17, CCDC28B, DPT, TRAPPC1, CDO1, ZMAT3, PRRX1, TBC1D8B, LOXL1, CCBE1, MTUS1, MYLK, PRAG1, FOCAD, SERTAD4, TMEM237, ATP6V0E2, EBF1, ATP6V1G2, RUNX2, DMXL2, KIFAP3, FBXW7, NME5, ARHGAP28, TMEM171, C2CD5, CDKN2C, COMMD8, SMIM10, NXPE3, SPIN4, COL1A1, RHOJ, SPATA18, STXBP5, MARCKS, ZWINT, EIF2AK4, IFI44, NAA38, FZD2, CALM1, ARMCX4, MEIS2, HMCN1, NUCKS1, TP53I3, TENT5C, CPS1, NSL1, HSD17B4, RNLS, ARRB1, BBS9, IL1RAP, WWOX, TPST1, PIGB, PIGK, EPB41L2, C1orf53, VCAM1, NEXN, ARHGEF9, UXS1, FKBP14, DIPK1A, GALNT10, PTPN20, UGCG, ENAH, DZIP3, CEMIP2, RBM3, IDH1, LDLR, GPR88, COPG2, ANKRD35, CCN4, PRSS35, TLR1, SEMA3E, CADPS2, COL5A1, ZNF33B, UACA, PLCB4, RBMS3, VGLL3, TCEA3, CRISPLD1, SNED1, BAALC, ANXA4, ZMYM3, HTATSF1, NIPSNAP3B, COQ3, POLE2, ACSM3, SAMD9L, FILIP1L, DENND2B, ARHGAP18, PPM1H, MEST, OLFML2B, NAP1L3, DDIT4L, ITGBL1, GSN, HCFC1R1, PEG3, FKBP7, PTPRN2, SNTB2, C8orf48, SNAI2, COL3A1, CCDC89, ATP23, METTL25, TMEM17, TCAF1, SSBP2, AKR1B10, PHKB, CDCA7L, PLAC9, ZNF30, HNMT, ERG28, KBTBD6, RNF128, CMBL, CALHM5, EPB41L1, KCTD12, SEC16B, LDOC1, PKIB, CHEK1, PLCD4, GINS1, ADAMTS2, TOMM40L, PRRT3, TCF4, SKA2, BEND6, GOLGA2, ANK3, ATP5MC3, IRAK1BP1, CCN3, SELENOP, PCYOX1, GAP43, SLC9A9, PHLDB2, GNG2, IFIT1, RCAN2, SMARCA1, RPL22L1, NIM1K, PYCARD, SRI, TMEM50B, TNFSF10, CAMK2G, PPIC, GIMAP2, SAMHD1, NT5DC1, CNKSR3, NR2F2, ZFYVE16, B9D1, RBL1, RMDN2, NAP1L5, PLCL1, S100A4, TNFRSF19, SLC12A8, TLR3, SLC9A7, LGR4, TYMS, SEMA5A, AK1, KAT2B, MC1R, SSR1, B3GALNT1, DHFR, TCF19, POP5, RUNX1T1, LIPA, FBN1, MLEC, HMGCR, MAGED4, NDRG3, UBA7, ATL1, LDB2, COG6, PDE5A, SETBP1, ACAT2, POGLUT3, HSP90B1, PTGFR, MAGED2, ARMH4, KDELR3, CCDC34, CPA4, DHCR24, EMILIN1, CENPU, FAXDC2, ACSM5, AR, ADA, KBTBD7, AGBL5, SAMD13, HMGN3, FIGN, MKKS, DCLK1, PLPP3, COL21A1, S100A3, NEDD9, NUDT7, TRAM1L1, SUB1, RSU1, DAPK2, ALDH7A1, PRMT2, EXTL2, PALLD, TRIQK, CDH11, GPER1, FAABTP, POGLUT2, RAP2B, ROR1, CERS6, CYB5A, RAB7B, OSGEPL1, FBXO16, SYTL2, CETN2, RECK, ESR1, PARP1, UHRF1, AGL, FAM171B, TTC3, TRIB2, LUC7L3, CD248, NUCB2, ARL15, ATAD2, EEF2K, SCN2A, IKBIP, DNAJC21, BNC2, CCNG1, HELLS, PLSCR4, TRIM59, CSRNP3, TACSTD2, LRP11, SELENBP1, AKR1C3, COL5A2, BCCIP, RAB30, HHAT, ZHX3, HS3ST1, RRM2, ZNF462, MTMR11, CALB2, DOCK10, REX1BD, MXD4, PDE4DIP, PEX3, BMP2K, SGMS2, DPYD, HGF, MEOX2, TNS3, EEA1, BHLHE41, NQO1, F8, LRIG3, ANKMY2, DIO2, NXT2, SKP2, TJP2, TMEM14A, FUCA1, ANGPT1, TIAM1, SEPTIN11, RABGAP1L, HSPB1, VSIR, PIK3R1, NUDT6, GAMT, SESN3, CCL2, CXCL12, COL8A1, ATG4C, SLC25A12, SPATS2L, C3orf80, SEMA3C, SLC2A12, CNOT7, MAGEH1, TSHZ1, STXBP6, TMT1A, PRADC1, HEG1, MXRA5, OLFML1, ST8SIA1, LNPK, GDF5, TGFBR3, EFNA5, RHOBTB1, PDGFRL, CYP39A1, MAPRE2, VWA5A, CCDC80, TBXA2R, PLXDC1, SCP2, CADM1, FRMD6, PRICKLE1, RARRES1, SCFD2, PPP1R3B, SSPN, NIPSNAP3A, GASK1B, MAN1C1, HMGCS1, HACD4, PRSS23, SLC41A2, COL1A2, ZFHX4, ALAD, PLCE1, CC2D2A, C1RL, HIBCH, PDGFRA, SSBP3, BTN3A3, ARMC9
